Paper: PMC9528698 (part 20 of 51)
Source: Rummagene, which extracts columns of genes from supplementary tables. Genes are given as human symbols even where the study used another organism, and not in the table's order.

Column: NIHMS1835045-supplement-Supp_table_21_1.xlsx-control_RBM20-Gene
Caption: states, upregulated DEGs included genes involved in extracellular matrix (ECM) remodeling (Figs. S9-11, Table S15-**21**)
Genes (100): ACTN1, ADAMTS12, ADAMTS14, ADAMTSL2, ADCY7, AIM2, ALDH1A3, APLNR, ARHGAP28, BAHCC1, BCAR1, BCL3, BEGAIN, BHLHE40, BMP8A, CA2, CCL2, CCN4, CDON, CHRDL2, CHST15, CNN2, COL27A1, CSF1R, DACT1, DEF6, DOCK2, DOCK8, ENPP1, ERG, EVA1A, FBLIM1, FGF7, FLNB, FMNL1, FOXC1, GNAO1, GOLGA8B, GSE1, HES1, HIC1, IGDCC4, IL34, INSRR, INSYN2B, IRAK2, KCNE4, KIF3C, LDLR, LIF, LIPG, LPCAT4, LSAMP, LZTS1, MAMLD1, MICALL1, MON1A, MRC2, MRGPRF, MXRA5, NCS1, NOTCH1, NOTCH3, NPPC, NR4A3, OLFM2, PDGFRB, PIEZO2, PIM1, PITPNC1, PKNOX2, PLAU, PLEKHG3, PLK2, POU2F2, PPFIA3, PRAG1, PTGER4, PTGS1, RELB, RET, SH2D2A, SH3PXD2A, SHOX2, SLCO6A1, SMTN, ST3GAL2, ST6GAL2, SYK, SYNPO, SYT7, THBS2, TMEM176B, TMEM217, TNC, TP53INP2, TTYH2, TTYH3, UPP1, ZNF703

Column: NIHMS1835045-supplement-Supp_table_21_1.xlsx-control_TTN-Gene
Caption: states, upregulated DEGs included genes involved in extracellular matrix (ECM) remodeling (Figs. S9-11, Table S15-**21**)
Genes (338): A4GALT, ACE2, ACKR3, ACSL4, ACTA2, ACTB, ACTG1, ACTN1, ACVRL1, ADA, ADAM12, ADAMTS12, ADAMTS14, ADAMTS19, ADAMTS2, ADAMTS4, ADAMTSL2, ADM, AFAP1, AIM2, ALDH1A3, ANGPTL1, ANGPTL2, ANKH, ANKRD33B, APLNR, ARHGAP28, ARHGEF3, ASS1, BAHCC1, BBOX1, BCL3, BGN, BHLHE40, BMP8A, C3, CA11, CA13, CA2, CAMK2G, CAPN5, CATSPERB, CCDC34, CCL11, CCL2, CCN1, CCN4, CD82, CDA, CDC7, CDK18, CDON, CEMIP, CFD, CHRDL2, CHST11, CHST15, CHSY1, CIITA, CILP, CLEC12A, CLIP2, CMIP, CNTNAP2, COL19A1, COL1A1, COL27A1, COL5A1, COL6A1, COL6A2, CSF1, CSF1R, CSMD2, CTSC, CXCL12, CXCL2, DAB2IP, DACT1, DDX21, DEF6, DGKI, DIAPH3, DLGAP1, DLK1, DOCK2, DOCK8, DRAM1, DTX1, EDNRB, EFEMP1, EGR1, EGR3, EHD1, EHD2, EMILIN1, ENG, ENPP1, EPHA6, EPHB2, EPS8L2, ERG, ETS1, EVA1A, FAIM2, FAM131A, FAM163A, FBLIM1, FGF10, FGF18, FGF7, FKBP14, FLNB, FMNL1, FOS, FOSB, FST, GEM, GFPT2, GNAO1, GPRC5A, GPS2, GRAMD4, GSE1, GUCY1A1, HAS2, HDAC1, HES1, HGF, HIC1, HIVEP3, HRH1, HSPA13, ID2, IGDCC4, IGFBP4, IL15, IL34, IL6, INSRR, INSYN2B, IRAK2, ISG20, JUNB, KAZN, KCND3, KCNE4, KCNQ1, KDELR1, KDM6B, KIAA1217, KIAA1671, KLF10, LAMA4, LCP2, LDHA, LDLR, LGALS1, LIF, LIMK1, LIPG, LITAF, LMAN1, LMNA, LOXL2, LOXL3, LRP4, LSAMP, LYVE1, LZTS1, MAD1L1, MAMLD1, MARCOL, MCTP2, MEDAG, MIDN, MON1A, MRC2, MRGPRF, MYADM, MYC, MYH9, MYL6, MYO9B, NAMPT, NAV3, NCS1, NEK6, NEURL1, NFATC1, NFKB2, NGFR, NHSL2, NIBAN2, NOLC1, NOTCH1, NOTCH3, NOVA1, NPPC, NR4A1, NR4A3, NRP1, NRP2, NXN, OAF, ODF2, OLFM2, OSMR, P3H1, PAK3, PAM16, PCBP3, PCOLCE, PDE10A, PDGFRB, PECAM1, PENK, PFDN2, PGF, PIEZO2, PIK3C2B, PIM1, PIP5K1C, PKDCC, PKNOX2, PLA2G2A, PLAU, PLAUR, PLCG2, PLEKHA4, PLEKHG3, PLK2, PLK3, PLTP, PLXND1, PML, POR, PPARG, PPARGC1B, PRICKLE1, PTGFR, PTGIR, PTGIS, PTGS1, PTPA, RAI14, RASD1, RBM47, RELB, RET, RNF122, RNF152, ROBO3, ROR2, RRBP1, RUNX1, S100A4, S100A6, SAMD11, SCAMP5, SELENBP1, SEMA4A, SEMA4B, SEPTIN9, SERPINE1, SERPINE2, SH2D2A, SH3BP2, SH3PXD2A, SLC17A9, SLC2A3, SLC7A1, SLCO2B1, SLIT3, SOCS3, SOCS5, SORCS2, SOX4, SPACA6, SPATA12, SPDYE2, SPON1, SREBF1, ST3GAL2, ST3GAL5, ST6GAL2, STAT3, STEAP4, STIP1, STK10, STK40, SULF2, SYK, SYN3, SYNJ2, SYNPO, SYT7, TANGO2, TEAD4, TGFB1, TGFB3, TGFBI, THBS1, THBS2, TIMP3, TLL1, TMED3, TMEM106A, TMEM217, TMEM39B, TMEM51, TMSB4X, TNC, TNFAIP2, TNFAIP6, TNFAIP8, TNFRSF12A, TP53I11, TPM4, TRIB1, TRIM47, TSPAN11, TTYH2, TUBB, TVP23A, UBASH3B, UNC5B, UPP1, VASP, VAV2, VDR, VMP1, WWTR1, ZFHX4, ZFP36, ZFTA, ZNF385A, ZNF423, ZNF703

Column: NIHMS1835045-supplement-Supp_table_11_11.xlsx-control_LMNA-Gene
Genes (459): A2M, ABCA7, ABCB9, ABCC6, ABHD14B, ABLIM2, ACER2, ACSBG2, ACTB, ADAM23, ADAMTS12, ADAMTS15, ADAMTS20, ADAMTS7, ADAMTSL3, ADGRE5, ADH1B, ADIRF, ADRB1, AKAP9, AKR1C1, ALG3, ALOX5, AP1S2, APOD, APOE, AQP7, ARF5, ARFGAP3, ARHGAP22, ARHGAP6, ARK2C, ARRB2, ART1, ASAP3, ASB10, ATP23, ATP2C2, ATP5ME, B3GALT2, B4GALNT3, BANK1, BCAM, BCKDK, BCL11A, BCL3, BCORL1, BGN, BHLHE40, BMP7, BMPR1B, BRIP1, C17orf78, C1R, C2orf68, C3, C8orf34, CADPS2, CAGE1, CAMK4, CATSPERD, CCDC3, CCDC85A, CCDC9B, CCL2, CD44, CDCA2, CDK6, CDPF1, CELF4, CELF5, CELSR1, CEP85L, CES2, CFAP161, CFD, CHDH, CHL1, CHPF, CLNK, CNPPD1, CNTNAP2, CNTNAP5, COCH, COL13A1, COL15A1, COL24A1, COL25A1, COL5A3, COL6A2, COL6A3, CORIN, CORO6, COX17, COXFA4L2, CPA6, CPHXL, CPS1, CREB3L1, CRIP2, CSMD1, CTNNA2, CXCL12, CYBA, CYP4B1, CYP4V2, CYRIA, DCC, DCN, DDX39A, DNAH11, DNAH3, DNAH9, DNAJB1, DNASE1L1, DNER, DNM1, DOP1B, DPP6, DYRK3, EDARADD, EDNRB, EFHC2, EGFLAM, EHD3, ELF3, EMCN, EML1, EMP3, ENO3, ENO4, ENTREP2, EPHA6, EPHB1, EPOR, ETNPPL, ETS1, ETV6, EVA1A, FADS1, FADS2, FAM107A, FAM110D, FAM120C, FAM219B, FBN1, FBXW7, FBXW8, FCHO1, FEM1A, FER1L6, FHL3, FLOT1, FLOT2, FLT3, FMNL2, FN1, FOXM1, FRAS1, FSD2, FSHR, FYB1, G0S2, GABBR2, GALNTL6, GAREM1, GAS2, GGT5, GIPR, GMEB1, GPI, GPRC5B, GPX3, GRAMD1A, GRIK2, GRIN2D, GRIP2, GRK5, GRM8, GRXCR2, GSS, GUCY1A2, H1-0, H2BC21, H2BC5, HCFC1R1, HCK, HDAC11, HEATR5B, HEPHL1, HEY2, HGSNAT, HIGD1B, HIVEP3, HRH1, HRH2, HSPB7, HTR4, HTRA3, IDH2, IDO1, IFI16, IFITM2, IFITM3, IGFBP6, IGSF3, IL17RB, IL17RD, IL1RAPL2, INHA, INO80D, INPP5J, IQGAP2, ITGA3, ITPKB, JUNB, KAZN, KCNE1, KCNE2, KCNMA1, KCNS3, KLF6, KLKB1, KNG1, KRTAP10-4, LAMA5, LARP6, LDAF1, LDLRAD3, LINGO2, LMNA, LNPK, LONRF3, LPAR5, LPCAT4, LRATD1, LRP1, LRP4, LRRC10, LRRC14B, LRRC38, LRRTM4, LRSAM1, LRTM1, LSAMP, LZTFL1, MAGIX, MAN1C1, MAP2K1, MAP2K6, MAP3K14, MAP3K8, MAPKAPK3, MBOAT1, MCTP2, MED22, MED7, MEF2C, MEIS1, MGP, MGST1, MID1IP1, MOG, MRC2, MS4A13, MTA1, MVB12A, MVP, MYL6, NIN, NIPAL1, NIPSNAP3B, NKAIN2, NKX2-5, NMNAT2, NOTCH3, NRSN2, NRXN1, NTM, NTRK3, NUDT4, NXN, OPCML, OSBPL10, P2RY2, P3H4, PCDHB15, PCOLCE, PDE1C, PDE4A, PDGFRB, PDIA5, PDPN, PEX10, PFKM, PIK3CD, PITPNC1, PITPNM2, PKNOX2, PLA2G2A, PLAC9, PLCG2, PLEKHA4, PLEKHA7, PLIN3, PLN, POSTN, PPARGC1B, PPM1H, PPP1R12B, PPP1R13L, PPP1R16A, PPP1R1C, PPP1R3C, PPP2R5C, PRELID2, PRKX, PRR11, PSMA8, PSME2, PTGER3, PTGIS, PTMA, PTPRJ, PTPRO, PTPRT, PYGM, RAB26, RABGGTA, RAPGEFL1, RASGRP2, RASSF3, RBFOX1, RERG, RGMA, RHOT1, RNF125, RNF19B, RNF212B, RNF220, ROBO1, ROBO2, RPLP2, RPS18, RSU1, RTL8A, RTN4RL1, RUNX1, RXFP1, S100A4, S100A6, S1PR3, SBK1, SCARA5, SCART1, SCN1A, SDK1, SDR42E2, SEC61B, SEL1L3, SELENBP1, SELENOM, SEMA3A, SEPTIN1, SEPTIN6, SERPINF1, SERPING1, SGCB, SGSM1, SH3BGRL3, SH3RF2, SHANK2, SHTN1, SIGIRR, SKAP2, SLC12A7, SLC1A2, SLC29A1, SLC35B2, SLC35F1, SLC35F3, SLC36A2, SLC45A1, SLC4A2, SLC6A16, SLCO5A1, SMCO4, SMTNL2, SMYD1, SNRPD2, SNTG2, SPAG7, SPARC, SPDYE2B, SPHKAP, SPMIP11, SPOCK2, SPTLC3, SREBF1, SRGAP2B, SSUH2, STAB1, STAG3, STAT3, STEAP2, STEAP3, STEAP4, STXBP6, SUMF2, SWSAP1, SYNM, SYT1, TAGLN2, TAS1R1, TBX20, TCEA3, TCEAL1, TCEAL9, TCF4, TEAD2, TESC, TEX2, TIAM1, TIMP1, TLCD2, TLL2, TM4SF1, TMC2, TMC7, TMEM163, TMEM38A, TMEM51, TMEM65, TOGARAM2, TOM1, TPM2, TPTE2, TRAM2, TRAPPC1, TRIP10, TRIQK, TRMT112, TRNAU1AP, TRPC4, TSBP1, TSLP, TSPEAR, TTLL1, UNC5B, UNC5C, UPB1, UQCR11, USP26, USP39, VAMP1, VIPR2, VPS35, WDR62, ZNF260

Column: NIHMS1835045-supplement-Supp_table_11_11.xlsx-control_PKP2-Gene
Genes (321): A4GALT, ABCA7, ABCG1, ACER2, ACTG1, ADAMTS7, ADAR, ADGRE5, ADRB1, AFAP1L1, AHDC1, AKAP9, AKR1A1, ALPK2, ANP32A, APOBEC2, APOD, APOE, AR, ARHGAP22, ARHGAP5, ARHGEF2, ARRB2, ASAP3, ATG4D, ATP2B4, B3GALT2, B4GALNT3, BBLN, BCORL1, BGN, BHLHE40, BMP7, BRIX1, CADPS2, CALU, CAPN1, CAVIN2, CBL, CBX3, CBX6, CCDC69, CCDC85A, CCDC9B, CCL2, CD151, CD63, CHPF, CLIC5, CNN1, CNN2, CNPPD1, COL15A1, COL6A1, COQ8A, CORO6, CREB3, CRIP2, CXADR, CXXC5, CXorf38, CYP2E1, DDX39A, DISC1, DMAC2, DMPK, DNAJB5, DOP1B, DRAP1, EDIL3, EHD1, EHD4, EIF2B4, EML1, ENO1, ENO3, EPHA4, EPHX1, EPOR, ERBB2, ETNPPL, ETS1, ETV6, FADS1, FADS2, FAHD1, FAM171A1, FAM50A, FAM78A, FBXL15, FGD6, FLOT1, FLOT2, FPGS, FPGT-TNNI3K, FUCA2, G0S2, GATA4, GEM, GGT7, GIPR, GPC4, GPD1, GPR137, GRAMD1A, GRB7, GRIP1, GRIP2, GSS, H1-0, H2AC20, H2BC5, HAND2, HAPLN3, HDAC11, HES1, HINT2, HOOK2, HRH2, HSPB6, HSPB7, IDH1, IDH2, IFFO1, IGSF3, IL13RA1, INHA, INPP5J, ISOC1, ITGA3, KCNE1, KCNJ5, KIFC3, KLHDC8B, LAMA5, LARP6, LBH, LDAF1, LDHA, LDLR, LHFPL6, LMNA, LMO1, LNPK, LPAR3, LPAR5, LPCAT4, LRATD1, LRP1, LRRC10, LSMEM2, MAN1C1, MAP1A, MAP3K11, MAP3K14, MAP3K19, MAP3K8, MAPKAPK3, MCRS1, MCTP2, MED7, MEIS1, MET, MFGE8, MFHAS1, MID1IP1, MMACHC, MMP15, MPPED2, MPV17L2, MTA1, MTHFD2, MTSS2, MUS81, MYADM, MYL6, MYL9, MYO1E, MYOCD, MYOZ3, NAV1, NAXE, NCF2, NDRG2, NDRG3, NES, NIN, NKX2-5, NMRK2, NRSN2, NUCB1, OARD1, OPTN, P2RY2, PARP1, PDE4A, PDE4B, PDGFRB, PDLIM7, PEX10, PFKM, PGAM2, PGM1, PHF1, PHLDB3, PIAS3, PITPNM2, PLA2G2A, PLCG2, PLK2, PLP2, PLPP7, PPARGC1B, PPM1H, PPP1R13L, PPP1R16A, PPP1R1C, PRICKLE3, PRKACA, PROB1, PSMC4, PTGES2, PTMA, PTPA, PTPRJ, PYGM, QRFPR, RAB9B, RARA, RASSF3, REEP5, RGS3, RHBDF2, RHOA, RNF125, RNF145, RNF5, ROBO1, RPL21, RPL3, RPLP2, RPS6KA3, RPS8, RSU1, S100A16, S1PR3, SBK1, SCART1, SEC61B, SELENOM, SERTAD3, SGCB, SHISA4, SLC12A7, SLC1A2, SLC22A15, SLC35E4, SLC36A2, SLC41A1, SLC51A, SMTNL2, SMYD1, SNRPD2, SORD, SPAG7, SREBF1, SRGAP1, SSUH2, STAG3, STARD9, STK40, SUMF2, SURF6, SVOP, SYNM, TAGLN, TAS1R1, TBX20, TEAD2, TEAD3, TEX2, TFRC, THAP8, TIGAR, TIMP1, TKT, TLL2, TM4SF1, TMEM127, TMEM38A, TMEM51, TMEM63B, TMEM87B, TMUB1, TNFRSF11B, TNFRSF19, TPM2, TPM4, TRAPPC1, TRIP10, TRIQK, TRPC4, TTLL1, TTYH2, TUBG1, UBE2O, UNC5B, UPF2, UQCRQ, USP39, VASP, VPS35, VWCE, WDFY2, YARS1, YWHAZ, ZFP36L2, ZMPSTE24, ZNF16, ZNF219, ZNRF1

Column: NIHMS1835045-supplement-Supp_table_11_11.xlsx-control_RBM20-Gene
Genes (49): ACSBG2, ADH1B, ANKRD44, APOD, APOE, ART1, BHLHE40, BMP7, CCL2, CLIC5, COL15A1, CYBA, CYP2E1, DCC, FOXP2, G0S2, GALNTL6, GAREM1, GCLM, GNAI3, GRIN2B, GRXCR2, HAPLN3, IDH2, IGFBP7, IL1RAP, LMNTD1, MID1IP1, NAXE, OPCML, PAWR, PCDHB15, PLA2G2A, PPP1R1C, PTPRJ, PYGM, RAB5IF, RABGGTA, ROBO1, RSU1, SBK1, SCART1, SEL1L3, SLIT2, SPAG7, TRIM3, TTL, WDR62, ZNF595

Column: NIHMS1835045-supplement-Supp_table_11_11.xlsx-control_TTN-Gene
Genes (505): A2M, ABCA7, ABRA, ACER2, ACTB, ACTG1, ADAM12, ADAMTS2, ADAMTS20, ADAMTS7, ADCY3, ADGRE5, ADH1B, ADIRF, ADORA2B, ADRB1, AFAP1, AKAP9, AKR1A1, AKR1B1, ALG3, ALPK2, ALS2CL, ANXA1, AP1S2, APOBEC2, APOD, APOE, ARFGAP3, ARHGAP22, ARHGAP6, ARHGDIA, ARHGEF3, ARPC1B, ARRB2, ARRDC1, ASAP3, ASB10, ASIC3, ATP2B4, ATP2C2, ATP5ME, AUP1, B2M, B4GALNT3, BANK1, BCAM, BCKDK, BCL11A, BCL3, BCL6, BCORL1, BGN, BHLHE40, BLVRB, BMP7, BSG, C17orf78, C1R, C2orf68, C3, C7, CA11, CA14, CACNB2, CALN1, CAMK4, CAPN1, CAVIN3, CBX6, CC2D1A, CCDC13, CCDC179, CCDC3, CCDC9B, CCL2, CCND3, CD151, CD38, CD63, CDCA2, CDH18, CDH26, CDH4, CDS1, CELF4, CELF5, CELSR1, CENPT, CEP85L, CERS4, CES2, CFAP100, CFAP161, CFAP92, CFD, CFL1, CFTR, CHDH, CHPF, CHRM3, CLDND1, CLEC2D, CLNK, CNN1, CNPY4, CNTN6, CNTNAP2, CNTNAP3, CNTNAP5, COASY, COCH, COL15A1, COL25A1, COL5A3, COL6A1, COL6A2, CORIN, CORO6, COX7B2, COXFA4L2, CPHXL, CPNE5, CPS1, CPTP, CR1L, CREB3L1, CRIP2, CSMD1, CXADR, CYBA, CYP2E1, CYRIA, DCDC1, DCDC2, DCN, DDX39A, DEPP1, DGKA, DGKI, DNAH11, DNAH2, DNAH3, DNAH5, DNM1, DOCK3, DPP10, DUSP1, DUSP2, DUSP22, EDA, EDARADD, EDF1, EDNRB, EEF2K, EFHC2, EGF, EIF5A, ELF3, EML1, EMP3, ENO3, ENO4, EPHA6, EPHB1, EPHX1, ETNPPL, ETS2, ETV6, EVA1A, FADS2, FAM120C, FAM171A1, FAM219B, FAM43A, FAM50A, FBN1, FBXO44, FBXO47, FBXW8, FER1L6, FHL2, FLOT1, FLOT2, FLT3, FMNL2, FN1, FOS, FOXM1, FPGS, FTL, G0S2, GABRR1, GALNTL6, GEM, GGT5, GIMAP8, GMEB1, GNG11, GPAA1, GPC1, GPD2, GPI, GPX3, GRAMD1A, GRB7, GRID1, GRK5, GUCY1A2, H1-0, H1-2, H2BC21, H2BC5, H4C5, HCFC1R1, HCK, HDAC5, HEATR5B, HECW1, HEY2, HGSNAT, HID1, HIGD1B, HLA-C, HMG20B, HRH2, HSDL1, HSPA1A, HSPB1, HSPB6, HSPB7, HTRA3, IDH2, IDO1, IER5L, IFITM2, IFITM3, IGFBP4, IL17RB, IL1RAPL2, INHA, IQGAP2, IRF2, IRF2BPL, ISG15, ISOC1, ITGA3, ITGB6, ITPKB, JUNB, KAZN, KCNE1, KCNJ5, KIAA1549L, KIF26B, KLF6, KLHDC8B, KLHL41, KNG1, LAMA5, LARP6, LDHA, LGALS3BP, LINGO2, LMNA, LMO1, LNPK, LOC102724023, LOXL1, LOXL2, LPCAT4, LRATD1, LRGUK, LRP1, LRP10, LRRC10, LRRC66, LRRTM4, LTBP2, LZTFL1, MAGIX, MAN1C1, MANEA, MAP2K1, MAP2K6, MAP3K14, MAPKAPK3, MARCHF11, MCTP2, MED22, MEIS1, MGP, MGST1, MID1IP1, MME, MMP15, MRPL28, MS4A13, MTA1, MTCH1, MTHFR, MVP, MYDGF, MYL3, MYL6, MYO1E, MYO9B, NALF1, NECTIN2, NETO2, NEURL1, NFE2L3, NIN, NIPAL1, NKX2-5, NOMO2, NOTCH3, NR4A1, NR4A3, NRSN2, NRXN1, NUDT4, OPCML, OSBPL8, PAQR5, PCDH11X, PCDHB15, PCYT1A, PDE1C, PDGFRB, PDIA5, PES1, PEX5L, PFKM, PFN1, PIAS3, PITPNC1, PITPNM2, PKNOX2, PLA2G2A, PLAC9, PLEKHA4, PLEKHA7, PLEKHG2, PLET1, PLN, PLP2, PLTP, PMP22, POR, POU6F1, PPARGC1B, PPP1CA, PPP1R1A, PPP1R1C, PPP1R3C, PPP3CA, PSMA7, PSMC3, PSME1, PTCH2, PTGER3, PTGIS, PTMA, PTMS, PTP4A3, PYGM, QRFPR, RAB9A, RABAC1, RABGGTA, RAPGEFL1, RASGRP2, RASL11A, RASSF3, RBFOX1, RERG, RHOT2, RIGI, RIPOR2, RNF122, RNF125, RNF220, ROBO1, ROBO2, RPH3A, RPL13A, RPS14, RPS17, RSU1, RTL8C, RTN4RL1, RUNX1, RUVBL1, RYR3, S100A11, S100A4, S100A6, SACK1A, SBK1, SCART1, SCN10A, SCYL1, SEC14L5, SEC61B, SEL1L3, SELENOK, SELENOM, SELENOS, SEMA3A, SEMA5A, SERPINE1, SERPINF1, SERPING1, SERPINI2, SERTAD3, SGCB, SH3BGRL3, SHANK2, SHCBP1, SHISA4, SLC12A7, SLC14A1, SLC1A2, SLC25A39, SLC29A1, SLC35B2, SLC35E4, SLC35F1, SLC35F2, SLC4A2, SLC6A16, SMTNL2, SMYD1, SMYD4, SNRPD2, SPAG16, SPAG7, SPDYE1, SPDYE2, SPG7, SPHKAP, SPOCK3, SPON2, SSBP2, SSR4, ST8SIA1, STAT3, STEAP2, STEAP3, STEAP4, STX10, STXBP6, SUMF2, SYNM, SYT1, TAGLN2, TAS1R1, TBX20, TCEA3, TCEAL1, TCEAL9, TCF4, TEAD2, TENM4, TESC, TF, TIMP1, TLL2, TM4SF1, TMEM163, TMEM51, TMEM63B, TMEM65, TMPRSS15, TMSB10, TMSB4X, TNFRSF11B, TNFRSF1A, TNNT2, TOM1, TPM2, TPTE2, TRABD, TRAPPC1, TRIM3, TRIQK, TRMT112, TTLL1, TTYH2, UQCR11, USP26, USP39, VAT1L, VEPH1, VPS35, WFDC10B, WWC1, YWHAZ, ZBTB45, ZFAND2B, ZFP36L2, ZNF260, ZNF79, ZNF804B

Column: NIHMS1835045-supplement-Supp_table_45_3.xlsx-control_LMNA-Gene
Genes (135): ABCC9, ABLIM3, ADGRE2, ALPK2, BASP1, BCL3, BMF, BMP2K, BPNT1, CABLES1, CBFA2T3, CCL2, CCL8, CD14, CD200R1, CDCP1, CHIT1, CIITA, CLDN1, CMIP, COL19A1, COL1A1, COL3A1, COL4A2, CR1, CREM, CTSA, CTSK, CTSL, CXCL2, CXCL3, DAB2, DDX3Y, DOCK4, DRC10, EEPD1, ENPP2, EPAS1, EPB41L3, EVI2B, EYA2, FAM20A, FBN2, FCGBP, FCGR3A, FGF13, FN1, FPR1, FPR3, GK, GNA14, GRAMD4, GXYLT2, HHIPL1, HIF1A, HIVEP1, HIVEP3, HMOX1, HS3ST2, ICAM1, IL21R, IL4I1, ITGAX, JAK3, KDM5D, KIFC3, KITLG, LGMN, LILRA6, LILRB1, LILRB2, LILRB5, LIMCH1, LITAF, LPAR5, LPAR6, LPCAT1, LRP1, LRRC4C, MARCO, MB21D2, MBP, MCC, ME1, MEIS2, MILR1, MKNK1, MTCL2, MYO9B, NABP1, NCKAP5, NECTIN2, NEURL2, NPL, NRP2, OLFML2B, PDE1C, PHACTR1, PLAU, PLSCR1, PLTP, POSTN, PPARD, PRDM6, PRICKLE1, PRKCA, PTPN2, RELB, RELT, RNF150, RUBCNL, RUNX1, SDC3, SDS, SEL1L3, SH3RF3, SLC16A10, SLC9A9, SPATA25, SREBF1, SRGAP3, SSBP3, TBC1D30, TGFBI, THBS1, TMC6, TNC, TPM4, TTN, TYMP, UTY, VPS9D1, ZFP36L1, ZNF710, ZNRF1

Column: NIHMS1835045-supplement-Supp_table_45_3.xlsx-control_PKP2-Gene
Genes (55): ABCG1, ABLIM3, ADGRE2, ATF5, BATF, BCL3, CD200R1, CLDN1, CMIP, COL3A1, CR1, CTDP1, CTSB, CTSL, CXCL3, DAB2, DMXL2, EEPD1, ENPP2, FAM20A, FBN2, FCGR3A, FGF12, HHIPL1, HIVEP3, HMOX1, HS3ST2, IL21R, IL4I1, ITGAX, JAK3, KIFC3, LILRB1, LRRC4C, MILR1, MTCL2, MYPN, NEURL2, NIBAN2, NINJ1, NRP2, PLAU, PRICKLE1, RAPGEF5, RELB, ROR1, SDC3, SDS, SRGAP3, TBC1D30, THBS1, TNC, TRPV4, TTC21A, UNC5B

Column: NIHMS1835045-supplement-Supp_table_45_3.xlsx-control_PVneg-Gene
Genes (74): A1BG, ABCC9, ABLIM3, ADAMTS9, ADGRE2, BCL3, CARM1, CCL8, CD38, CHTF8, CLDN1, COL19A1, COL1A1, COL3A1, COL4A2, COL8A1, CREM, CTDP1, CTSL, CXCL2, EIF4G1, ENPP2, EPAS1, FHOD3, FN1, FOSL2, GFOD2, GLI2, GXYLT2, HBEGF, HIF1A, HIVEP1, HMOX1, HS3ST2, HSD17B14, IL21R, IL4I1, ITGAX, JAK3, KIFC3, KITLG, LILRB1, LMF1, LRRC4C, MEIS2, MYPN, NAMPT, NECTIN2, NEURL2, NR4A3, PDE1C, PLAU, PLAUR, PLCB3, POSTN, PPIP5K1, PRICKLE1, RELB, ROR1, RXRA, SLC16A10, SMIM35, STAT4, TBC1D30, THBS1, TMC6, TMEM184B, TNC, TPM4, TRPV4, TVP23A, TYMP, VCAN, ZMYND15

Column: NIHMS1835045-supplement-Supp_table_45_3.xlsx-control_RBM20-Gene
Genes (49): A1BG, ADAMTS9, ADGRE2, BCL3, C6orf62, CALN1, CCL2, CCL4L2, CCL8, CLDN1, CNN2, COL1A1, CR1, CTSL, CXCL3, DAB2, DSCAML1, EPAS1, FAM20A, FGF13, FPR3, GNA14, GOLGA8A, GRAMD4, HIVEP3, HS3ST2, IL4I1, ITGAX, KIFC3, KITLG, LAMA4, LGMN, LILRB1, LITAF, LPAR5, MCTP2, NOTCH1, NR4A3, PPARD, PRDM6, RECQL, RELB, ROR1, SDC3, SLC30A4, TNC, TRPV4, TTYH3, TYMP

Column: NIHMS1835045-supplement-Supp_table_45_3.xlsx-control_TTN-Gene
Genes (125): ABCG1, ABLIM3, ADGRE2, ARL4C, BASP1, BATF, BCL3, C5AR1, CALN1, CCL2, CCL4L2, CD200R1, CHST15, CLDN1, CMIP, COL19A1, COL1A1, COL3A1, COL4A2, COL8A1, CR1, CREM, CTSB, CTSL, CXCL2, CXCL3, DAB2, DMXL2, DPCD, EEPD1, ENPP2, EPAS1, EPB41L3, EPDR1, FAM20A, FCGR3A, FGF13, FHOD3, FN1, FPR1, FPR3, GGA1, GNA14, GPC6, GRAMD4, GTF2IRD1, HIF1A, HIVEP1, HIVEP3, HMOX1, HNMT, HS3ST2, HSD17B14, IL4R, ITGAX, JAK3, KEAP1, KIFC3, KIRREL3, KITLG, LGMN, LILRA6, LILRB1, LILRB2, LILRB5, LITAF, LMNA, LPAR5, LRGUK, LRP1, LSR, MARCO, MB21D2, MCC, MILR1, NABP1, NAMPT, NEURL2, NIBAN2, NPL, NR4A3, OLFML3, PDE1A, PDE1C, PDE9A, PLAU, PLEKHG2, PLSCR1, PLSCR4, POSTN, PPARD, PRICKLE1, PSAP, PTGS1, RAB20, RASSF5, RCBTB1, RELT, RUNX1, SCARF1, SDS, SEMA4A, SIGLEC7, SIPA1L1, SLC16A10, SLC2A3, SLC35F3, SLC38A6, SLC9A9, SMAD7, SRGAP3, STK32B, SUSD1, TFRC, TGFBI, THBS1, TMC6, TNC, TPM4, TRAF3, TRPV4, TTYH3, TYMP, VCAN, ZKSCAN4

Column: NIHMS1835045-supplement-Supp_table_35_4.xlsx-LMNA_control-Gene
Genes (92): ADIPOR2, APOLD1, ARHGAP26, ARRDC2, B4GALT1, BAIAP2, BCL2L13, BID, C1orf56, CA4, CACNB4, CD9, CDC42EP4, CDK14, CECR2, CERK, CLMN, COL25A1, CORO2B, CPAMD8, CREB5, CSRNP1, CYP4B1, DDIT4, DENND3, DYNC2I1, EGFR, EPB41L5, ESYT2, F2RL3, F8, FAM227A, FGFR1, FKBP5, FLT1, FRMD8, FSIP2, GYPC, HBA1, HBA2, HBB, HPCAL1, IL18R1, INPP1, IRAK3, ITGA10, JDP2, KCNB1, KIAA1549, KLF9, LMBR1, LPL, LSS, MT1M, MT1X, MT2A, NAV2, NETO1, PARVB, PER1, PLEKHG1, PRSS23, PTPN5, PTPRT, RASL10A, REPS2, RNF115, RPGR, RYBP, SH3BGRL2, SH3RF1, SH3RF3, SLC16A6, SLC25A18, SNTG2, SPRED2, ST3GAL4, STK32B, SYN3, TACC1, TAMALIN, TCN2, TCTN2, TIMP3, TIMP4, TMEM132C, TMEM233, TOR1AIP1, TSC22D3, VEGFA, WDR47, WNK1

Column: NIHMS1835045-supplement-Supp_table_35_4.xlsx-PKP2_control-Gene
Genes (41): ADGRF4, ARHGAP26, ARRDC2, C1orf56, CACNB4, CD9, COL25A1, CREB5, CSRNP1, DDIT4, EGFR, ESYT2, FAM25C, FKBP5, FLT1, FLVCR2, GABBR2, GALNT18, HBA2, HBB, IL18R1, ITGA10, KCNB1, KIAA1549, LPL, LSS, MT1A, MT1E, MT1M, MT1X, MT2A, NETO1, PDZD2, RNF115, RPGR, SNTG2, SPRED2, TACC1, TMEM132C, TSC22D3, WNK1

Column: NIHMS1835045-supplement-Supp_table_35_4.xlsx-PVneg_control-Gene
Genes (10): CACNB4, CORO2B, ESYT2, FKBP5, GRB10, INSR, NPPB, RNF115, SPRED2, TMEM132C

Column: NIHMS1835045-supplement-Supp_table_35_4.xlsx-RBM20_control-Gene
Genes (22): CECR2, COL25A1, CSRNP1, FKBP5, HBA2, HBB, HLA-DRB5, IGSF9B, IL18R1, INPP1, LPL, LSS, MT1A, MT1E, MT1X, MT2A, NETO1, NNAT, RPGR, SLC22A24, TMEM132C, VEGFA

Column: NIHMS1835045-supplement-Supp_table_35_4.xlsx-TTN_control-Gene
Genes (83): ACSL3, ADIPOR2, ARHGAP26, ARRDC2, ATOH8, ATP7B, B4GALT1, BAIAP2, BID, CA4, CD9, CDK14, CLMN, COL25A1, CORO2B, CPAMD8, CREB5, CSRNP1, CTSH, CYP4B1, DDIT4, DENND3, DOCK9, DYNC2I1, EGFR, ELMO1, EPB41L2, EPB41L5, ESYT2, F2RL3, FKBP5, FLT1, FLVCR2, GALNT18, GRAMD4, GRB10, HBA1, IGSF9B, IL18R1, INPP1, IRAK3, ITGA10, KCNB1, KIAA1549, KLF12, KLF9, LDLRAD4, LMBR1, LPL, LRRC8A, LSS, MN1, MTUS1, NAV2, NECAB1, NETO1, NINJ2, NPPA, NPPB, PAQR5, PDZD2, PRSS23, RADIL, RASL10A, REPS2, RNF115, RPGR, RYBP, SH3RF3, SLC16A6, STK39, TACC1, TAMALIN, TIMP3, TMCC3, TMEM132C, TMEM233, TNNT3, UMODL1, VEGFA, WNK1, YPEL1, ZBTB8A

Column: NIHMS1835045-supplement-Supp_table_24.xlsx-control_LMNA-Gene
Genes (1134): A4GALT, AAMP, ABCB9, ABT1, ACADVL, ACHE, ACP2, ACTB, ACTG1, ADA, ADAMTS4, ADAMTS5, ADAMTS6, ADAMTS9, ADCY4, ADCYAP1R1, ADIRF, ADISSP, ADRB1, ADRM1, AGBL1, AGBL5, AGPAT2, AGT, AHR, AIFM2, AIP, AKAP19, AKR1A1, AKR1B1, ALG3, ALKBH2, AMPD1, ANAPC1, ANAPC11, ANAPC13, ANGPT2, ANGPTL1, ANGPTL2, ANKRD37, ANXA2, AP2M1, AP2S1, APBB1, APEX1, APH1A, APOBEC2, APOD, APOE, APOL2, APRT, AQP1, AQP7, ARAF, ARF1, ARF5, ARF6, ARFIP2, ARFRP1, ARHGDIA, ARID3A, ARL1, ARL5A, ARL6IP5, ARLN, ARMC6, ARMC9, ARMCX6, ARMH1, ARPC1B, ARPC5L, ARV1, ASAH1, ASRGL1, ATAD3A, ATF6B, ATG101, ATOX1, ATP1B1, ATP1B3, ATP2C2, ATP5F1B, ATP5F1D, ATP5F1E, ATP5MC1, ATP5MC2, ATP5MC3, ATP5ME, ATP5MG, ATP5MJ, ATP5MK, ATP5PD, ATP5PF, ATP6AP1, ATP6AP2, ATP6V1F, ATP6V1G1, ATRAID, AUP1, AURKAIP1, AXL, B2M, B3GAT2, B4GALNT1, BAG1, BAG6, BAHCC1, BANF1, BANK1, BASP1, BAX, BCAM, BCAP31, BCKDK, BCL3, BCL7B, BCO2, BCS1L, BGN, BHLHE40, BICDL1, BLVRB, BMX, BOLA3, BPGM, BRD3OS, BRIX1, BRK1, BRMS1, BSG, BTF3, BUB3, C12orf57, C14orf119, C19orf53, C1QBP, C1R, C1orf174, C1orf56, C2orf68, C3, CALHM2, CALM3, CALN1, CALR, CARD19, CAVIN2, CAVIN3, CBR1, CBX6, CCDC124, CCDC196, CCDC200, CCDC73, CCDC85B, CCDC97, CCL2, CCR10, CD151, CD248, CD2BP2, CD63, CD9, CDC37, CDC42EP1, CDC42EP2, CDH4, CDK2AP2, CDK4, CDK5RAP3, CEBPB, CENPT, CFAP410, CFAP92, CFD, CFL1, CHCHD10, CHCHD2, CHLSN, CHPF2, CHRAC1, CHRFAM7A, CHST2, CHST9, CHSY1, CIAO2B, CIB1, CISD3, CLIC1, CLIP2, CLMP, CLNK, CLSTN3, CLTB, CNP, CNPPD1, CNTNAP2, CNTNAP5, COA3, COCH, COL15A1, COL1A1, COL6A2, COMMD6, COPE, COPG2, COPS6, COPS9, CORIN, CORO1B, COX4I1, COX4I2, COX5A, COX5B, COX6A2, COX6B1, COX6C, COX7A1, COX7A2, COX7B, COX7C, COXFA4L2, CPNE4, CREB3, CRIP2, CRISPLD2, CSF1R, CSMD1, CSRNP1, CST3, CSTB, CTNNA2, CTSA, CTSB, CTSL, CUTA, CWC15, CXCR4, CYB5R3, CYBA, CYC1, CYCS, CYGB, DAD1, DAPK2, DAZAP2, DBI, DCC, DCDC1, DCHS2, DCN, DCTN6, DDAH2, DDIT3, DDOST, DDT, DDX39A, DEGS1, DENND2A, DHPS, DHRS4L2, DHRS7, DIO2, DISC1, DMAC1, DNAH17, DNAJB9, DOK1, DPAGT1, DPH3, DPM2, DPP10, DPP6, DPP7, DRAP1, DRC2, DRC9, DSCAM, DTX3, DUOX1, DUS2, DUS3L, DYNLL1, EBNA1BP2, ECE1, ECH1, ECM1, EDA, EDF1, EEF2, EFCAB5, EHD2, EID1, EIF3I, EIF3K, EIF4A1, EIF5A, ELOB, ELOF1, ELOVL1, ELP5, EMC10, EMC6, EMC7, EMCN, EMD, EMILIN1, EML2, EML3, EMP3, ENO1, ENOPH1, ENPEP, ENTPD2, EPHA2, EPHA6, EPHX1, ERH, ERP29, ESAM, ESRRA, FABP5, FAM162A, FAM20A, FAM32A, FAM43A, FAM50A, FARSA, FAU, FBLN2, FBXL15, FBXW5, FERMT3, FGF12, FGF7, FHL2, FHOD1, FIS1, FJX1, FKBP2, FKBP8, FLOT1, FLT3, FLYWCH2, FSD2, FTH1, FTL, FXYD5, FYRD1, G0S2, GABBR2, GADD45B, GADD45GIP1, GALNTL6, GAPDH, GAS1, GAS7, GCLM, GCNT2, GDPD1, GET3, GGACT, GGT5, GHITM, GJA1, GLA, GLOD4, GNG11, GPAA1, GPANK1, GPAT2, GPC5, GPER1, GPS2, GPX3, GPX4, GRIK1, GRINA, GRN, GSS, GSTK1, GSTP1, GTF3C6, GUK1, H1-0, H1-2, H2AC6, H2AZ1, H3-3B, HCFC1R1, HES1, HGF, HIC1, HILPDA, HINT1, HINT2, HLA-A, HLA-C, HLA-E, HMBS, HNRNPA0, HNRNPA1, HNRNPH2, HOOK2, HOXB2, HRH2, HSBP1, HSD17B10, HSPA13, HSPB1, HSPB3, HSPB7, HSPBP1, HTRA2, HYAL2, IDH3B, IDH3G, IFI27, IFI27L1, IFI27L2, IFI35, IFI6, IFIT3, IFITM2, IFITM3, IFRD2, IGFBP5, IGFBP6, IKBIP, IKBKG, IL18, IL32, IMP3, IMP4, IMPDH2, INSRR, IQCH, IRF1, IRF2BPL, IRF7, ISCU, ISG15, ISOC2, ISYNA1, ITGAL, ITM2B, ITM2C, ITPKB, ITPRID1, JAGN1, JTB, JUNB, KANK3, KATNAL2, KAZN, KCNIP4, KCNJ6, KCNJ8, KCNQ1, KCNV2, KEAP1, KIF22, KIFC3, KLF10, KLHDC8B, KNG1, KSR2, LAMA1, LAMP1, LAMTOR1, LAMTOR2, LAMTOR4, LAMTOR5, LAPTM4A, LARP6, LDHA, LDHB, LDLR, LGALS1, LGALS2, LINGO2, LMAN2, LMNA, LOXL3, LPCAT4, LRCH4, LRP1B, LRP2BP, LRP4, LRRC32, LRRC4C, LRRC59, LRRC9, LRRN1, LSAMP, LSM1, LSM10, LSM2, LSM4, LY6E, LYSMD2, MAF1, MAFF, MAGED2, MAGEF1, MAGEH1, MAN2B1, MAP1A, MAP3K19, MAP3K8, MAPK3, MAPT, MARCHF2, MARCKS, MCC, MCF2L2, MCFD2, MCRIP1, MCRIP2, MCTP1, MDH2, MED19, MED22, MED31, MEF2C, MEST, MFGE8, MGAT4C, MGP, MGST1, MICOS13, MID1IP1, MIDN, MIEN1, MIF4GD, MKRN3, MLF2, MMP14, MMP2, MMP24, MOB4, MOV10, MPDU1, MPG, MRFAP1, MRGPRF, MRPL11, MRPL14, MRPL20, MRPL24, MRPL28, MRPL32, MRPL34, MRPL36, MRPL4, MRPL50, MRPL51, MRPL52, MRPL54, MRPL55, MRPS12, MRPS14, MRPS18A, MRPS18B, MRPS21, MRPS26, MRPS34, MRPS6, MRPS7, MRTO4, MSC, MSMO1, MT-CO1, MT-CO2, MT-CYB, MT-ND1, MT-ND2, MT-ND4, MTCH1, MTX1, MUL1, MVB12A, MXRA8, MYBBP1A, MYC, MYDGF, MYG1, MYH13, MYH6, MYH7B, MYL3, MYL6, MZT2A, NAB2, NACA, NAPA, NAT9, NAV1, NAXE, NBL1, NDUFA1, NDUFA12, NDUFA2, NDUFA3, NDUFA6, NDUFAB1, NDUFAF1, NDUFAF3, NDUFB1, NDUFB11, NDUFB2, NDUFB3, NDUFB4, NDUFB7, NDUFB9, NDUFC1, NDUFS3, NDUFS5, NDUFS7, NDUFS8, NEB, NECTIN2, NELFE, NEURL1, NEURL2, NFE2L3, NGDN, NGF, NHERF2, NHP2, NID2, NIP7, NKAIN2, NOL7, NOP10, NOP16, NOP53, NOTCH3, NPC2, NRG3, NRG4, NRSN2, NUCB1, NUPR1, OAZ2, OCEL1, OCLN, OLFM2, OOEP, ORMDL2, OS9, OST4, OTUB1, OXA1L, P3H4, P4HB, PACSIN3, PALM, PAM16, PAMR1, PANK4, PCBP1, PCBP3, PCGF2, PCOLCE, PDE10A, PDE6C, PDE7B, PDGFRB, PES1, PEX16, PEX5L, PFDN2, PFDN4, PFDN5, PFDN6, PFKFB2, PFN1, PGCKA1, PGRMC1, PHF5A, PHGDH, PHLDB3, PI15, PIH1D1, PIK3C2G, PINLYP, PIP4K2C, PIP4P1, PKIA, PKM, PLA2G2A, PLAC9, PLCB3, PLCH1, PLEKHA4, PLEKHA6, PLEKHA7, PLEKHG3, PLET1, PLIN2, PLK3, PLN, PLP2, PLTP, PMVK, PNKP, PNRC1, POLD2, POLD4, POLDIP2, POLR2C, POLR2E, POLR2G, POLR2J, POLR2K, POLR2L, POLR2M, POU5F1, PPIB, PPP1CA, PPP1R14A, PPP1R14C, PPP1R16A, PPP1R18, PPP1R1C, PPP1R3C, PPP2R5B, PPP4C, PPT1, PQBP1, PRDX1, PRDX3, PRDX4, PRDX5, PRELID1, PRKAR1A, PRKCSH, PRNP, PROCR, PRR13, PSAP, PSMA4, PSMA7, PSMB1, PSMB3, PSMB4, PSMB5, PSMB6, PSMC3, PSMC4, PSMC5, PSME1, PSMG3, PTGES2, PTGIR, PTMA, PTMS, PTP4A3, PTPA, PTPRO, PTPRT, PTRH1, PUF60, PYURF, QPCTL, QTRT1, RAB11A, RAB26, RAB34, RAB6B, RABAC1, RACK1, RAD23A, RALYL, RAN, RANBP1, RAPGEFL1, RARA, RARRES1, RARRES2, RASD2, RASSF1, RBFOX1, RBM42, RBM47, RBM8A, RCC1, RCN1, RCN3, RELB, RFK, RFXANK, RHBDD2, RHOC, RHOG, RHOJ, RHOT2, RIC8A, RIPOR3, RNASE1, RNF122, RNF157, RNF167, RNF181, RNF187, RNF212B, RNF24, RNF5, RNH1, ROBO2, ROMO1, RPL10, RPL10A, RPL11, RPL12, RPL13, RPL13A, RPL14, RPL15, RPL18, RPL19, RPL21, RPL22L1, RPL23, RPL23A, RPL27, RPL27A, RPL28, RPL29, RPL3, RPL31, RPL32, RPL34, RPL35, RPL35A, RPL36, RPL36AL, RPL37A, RPL38, RPL4, RPL41, RPL7, RPL7A, RPL8, RPLP0, RPLP1, RPLP2, RPS11, RPS13, RPS14, RPS15, RPS15A, RPS18, RPS19, RPS19BP1, RPS2, RPS20, RPS23, RPS24, RPS25, RPS27, RPS27A, RPS28, RPS29, RPS4X, RPS5, RPS6, RPS7, RPS8, RPS9, RPSA, RRAGA, RTL8A, RTN4RL2, RUVBL1, RUVBL2, S100A10, S100A11, S100A4, S100A6, SAT2, SCAMP2, SCAMP3, SCAND1, SCIMP, SCNM1, SCUBE3, SDF2, SDF4, SDR39U1, SEC61B, SEC61G, SELENOK, SELENOM, SELENOP, SEMA3A, SEPTIN6, SERF2, SERP1, SERPINE2, SERPINF1, SERPING1, SERPINH1, SERTAD3, SF3A2, SF3B5, SF3B6, SGCZ, SH2D3C, SH3BGRL3, SH3GL2, SH3RF2, SHARPIN, SHC4, SHFL, SHISA5, SHKBP1, SHMT2, SKP1, SLC12A7, SLC1A2, SLC24A2, SLC25A39, SLC25A5, SLC25A6, SLC29A1, SLC2A3, SLC2A4, SLC2A6, SLC35A4, SLC35B1, SLC35B2, SLC39A1, SLC39A13, SLC39A7, SLC3A2, SLC47A1, SLC4A3, SLC51A, SLC52A2, SLC5A9, SLC60A1, SLC7A5, SLC9A3, SLFNL1, SMAGP, SMDT1, SMIM10, SMIM20, SMIM30, SMYD1, SNCG, SNRPB, SNRPB2, SNRPD1, SNRPD2, SNRPE, SNRPG, SNTG1, SNU13, SNX3, SNX33, SOCS3, SOCS5, SOD1, SORCS1, SPAG7, SPC25, SPCS1, SPDYE1, SPDYE16, SPDYE2, SPDYE5, SPHKAP, SPNS1, SPON2, SPRY1, SREBF1, SRP14, SRP9, SRPX2, SRSF2, SSNA1, SSR2, SSR4, SSTR2, SSU72, ST3GAL5, ST8SIA1, STAG3, STING1, STK32C, STOML1, STOML2, STPG2, STX10, STXBP6, SUMF2, SUMO1, SUMO3, SUPT4H1, SYF2, TAC4, TAF6L, TAGLN2, TAX1BP3, TBC1D22B, TBCB, TBXAS1, TCEAL8, TCEAL9, TCF7, TECR, TEX14, TF, TGFB1I1, TGFBI, THAP7, THBS4, THOC6, THYN1, TIMM13, TIMM44, TIMM8B, TIMP1, TINAGL1, TLNRD1, TM2D3, TM4SF1, TMA7, TMBIM1, TMBIM6, TMCO1, TMCO6, TMED2, TMED9, TMEFF2, TMEM106A, TMEM115, TMEM128, TMEM132D, TMEM147, TMEM160, TMEM184B, TMEM208, TMEM214, TMEM219, TMEM258, TMEM273, TMEM38A, TMEM59, TMEM69, TMSB10, TMSB4X, TMUB1, TNFRSF1A, TNFRSF1B, TOMM40, TP53I11, TPGS1, TPI1, TPPP3, TRABD, TRAPPC1, TRAPPC2L, TRIM63, TRIR, TRMT10A, TRMT112, TRMT2A, TRPC3, TRPT1, TRUB2, TSEN54, TSPAN15, TSPAN16, TSPO, TSSC4, TTC7A, TTYH1, TUBA1A, TUBA1B, TUBB, TUBB2A, TUBB4B, TUBG1, TUFM, TUSC2, TXN, TXNDC17, TXNRD1, TYMP, UBA52, UBASH3B, UBB, UBL5, UBXN1, UFC1, UQCC3, UQCRB, UQCRQ, URM1, UROD, USH2A, USP39, USP5, UXT, VAMP5, VASN, VASP, VMA12, VPS25, VSIG2, VSIR, WDR18, WDR45, WDR54, WDR74, WDR77, XTBD1, YIF1A, YIPF2, YPEL4, YWHAH, ZFAND2B, ZNF22, ZNF331, ZNF385A, ZNF521, ZNF565, ZNF669, ZNF845, ZNHIT1
